Paper: PMC2709591
Gene lists read by software from the paper's tables and supplementary files (Rummagene). Names were converted to human gene symbols, whatever the organism studied; row order is not kept.

Column: gkp420.nxml--Gene
Caption: had more than two-fold change between human and rhesus cerebellums according to qPCR (see **Table 4**)  HJAY array and qPCR data of 11 genes in human and rhesus cerebellumsCABYRCENPTCOL6A1CRYMEPHA6HYDINJMJD1CKTN1NT5CTMF1ZP2
Genes (11): CRYM JMJD1C TMF1 CABYR KTN1 NT5C EPHA6 HYDIN COL6A1 CENPT ZP2
